Paper: PMC12455010
Gene lists read by software from the paper's tables and supplementary files (Rummagene). Names were converted to human gene symbols, whatever the organism studied; row order is not kept.

Column: mmc1.pdf-50-Prot_Name
Genes (12): SLC2A6 SLC2A5 SLC2A7 SLC16A2 SLC16A7 SLC16A10 SLC16A13 SLC2A12 SLC2A4 SLC2A2 SLC16A11 SLC16A9
